Paper: PMC5497211
Source: Rummagene, which extracts columns of genes from supplementary tables. Genes are given as human symbols even where the study used another organism, and not in the table's order.

Column: cjcr-29-3-237.nxml--Cell_type
Caption: **Table 1**  Distinguishing feature in TNBC microenvironmentTILTAMPhenomenonCAFCAAEC
Genes (5): QPCT, TSHZ1, KAT2B, TLR1, STIM1
